Source: Rummagene, which extracts columns of genes from supplementary tables. Genes are given as human symbols even where the study used another organism, and not in the table's order.

Genes (6): HES1, IGF2, NOS3, PAX8, RBM46, RXRA
Column: nqaa193_supplemental_file.docx-0-Gene; nqaa193_supplemental_file.docx-2-Unnamed_0; nqaa193_supplemental_file.docx-4-Candidate; nqaa193_supplemental_file.docx-5-Candidate; nqaa193_supplemental_file.docx-14-; and 1 more
Caption: **Supplemental Figure 1**  Click here for additional data file

Genes (9): COX5B, EEF2, HOXC12, NOL7, SAMD4B, SGMS1, SIVA1, TMEM39B, UBTF
Column: nqaa193_supplemental_file.docx-15-Gene
Caption: **Supplemental Figure 1**  Click here for additional data file

Paper: PMC7528567
